Paper: PMC8097388
Gene lists read by software from the paper's tables and supplementary files (Rummagene). Names were converted to human gene symbols, whatever the organism studied; row order is not kept.

Column: EMBR-22-e52255-s001.xlsx-Table_EV1-Table_EV1
Caption: system and measurements were taken during extension steps. Primers used are included in Table **EV1**  Table EV1  Click here for additional data file
Genes (13): ANLN, CXCR1, FZD9, GAPDH, HIPK2, ISYNA1, ITPKB, PGPEP1, SMTN, TEAD2, TNS3, TP53, TRIP10

Column: EMBR-22-e52255-s005.xlsx-Dataset_EV5-Random_set_of_genes_not_differentially_expressed_between_AD_and_no_AD_patients
Caption: genes (Dataset EV3) (upper panel) and a random set of non‐differentially expressed genes (Dataset **EV5**)  Dataset EV5  Click here for additional data file
Genes (1952): A1BG, AACS, AASDHPPT, ABCA10, ABCB10, ABCC1, ABCC9, ABHD10, ABHD11, ABHD12B, ABHD14A-ACY1, ABI2, ABLIM3, ABRAXAS2, ACACA, ACAD11, ACCS, ACKR1, ACOT1, ACOT8, ACSL3, ACTA2, ACTN1, ACTR1B, ACTR3, ACVR1B, ACYP1, ADAM22, ADAM8, ADAM9, ADAMTS4, ADAMTSL2, ADCK2, ADCY4, ADGRE5, ADGRL2, ADGRL3, ADHFE1, ADNP2, ADO, ADPGK, ADRB1, ADSS2, AFAP1, AFF3, AFG2B, AGAP4, AGFG1, AGT, AGTPBP1, AIF1, AIFM2, AK6, AKAP11, ALDH1A3, ALDH1B1, ALDH3A2, ALDH5A1, ALDH8A1, ALG13, ALG14, ALKBH1, ALKBH4, ALKBH6, ALS2, AMACR, AMBRA1, AMER3, AMH, AMIGO3, AMPD3, AMT, AMZ2, ANAPC10, ANAPC13, ANAPC7, ANGPTL4, ANKHD1-EIF4EBP3, ANKMY1, ANKRD16, ANKRD2, ANKRD33B, ANKRD34A, ANKRD39, ANKRD42, ANOS1, ANXA1, AP1S2, AP2B1, AP4S1, APBA1, APEX1, APOC2, APOO, AQP11, ARCN1, ARG2, ARHGDIG, ARHGEF25, ARK2N, ARL13B, ARL2BP, ARL4A, ARL5B, ARMC1, ARMC6, ARMC9, ARMCX2, ARMCX5-GPRASP2, ARMH4, ARPC4, ARPC4-TTLL3, ARPP19, ART3, ARX, ASB13, ATAD3A, ATCAY, ATF5, ATG14, ATG5, ATG9A, ATG9B, ATP11B, ATP23, ATP2C1, ATP5MF, ATP6AP2, ATP6V0B, ATP6V0E2, ATP6V1D, ATP6V1F, ATP8A2, ATRIP, ATXN7L2, ATXN7L3, AVIL, AVL9, B3GALNT2, B3GALT2, B3GALT6, B3GAT3, B3GNT4, B4GALNT3, BAALC, BABAM1, BACE1, BAG3, BAHCC1, BAHD1, BATF3, BBC3, BBS10, BCAP29, BCKDHB, BCL2L12, BCL2L13, BCLAF1P2, BEAN1, BECN1, BEND6, BET1, BEX5, BICDL1, BIN3, BIRC6, BIVM, BIVM-ERCC5, BLCAP, BLOC1S2, BLOC1S3, BMP4, BNIP1, BORCS5, BORCS8-MEF2B, BPHL, BPNT2, BRCC3, BRD9, BRIX1, BRWD1, BTBD3, BTF3, BTG2, BTG3, BUD23, BYSL, C11orf24, C11orf96, C11orf98, C12orf43, C12orf57, C17orf100, C19orf12, C19orf53, C1QA, C1QB, C1R, C1RL, C1S, C1orf159, C1orf174, C1orf216, C1orf50, C1orf52, C2orf76, C4orf50, C6orf136, C6orf62, C9orf40, CA11, CA7, CABLES2, CABP1, CACNA1H, CACNA2D2, CACNB1, CACNB3, CACNB4, CACYBP, CAD, CADPS, CALM1, CALM3, CALR, CAMK1D, CAMK2A, CAMK2N2, CAMSAP1, CAMSAP3, CAPRIN1, CAPZA1, CARD16, CARM1, CARMIL3, CARNMT1, CARTPT, CASQ1, CAT, CATSPER2, CBLL1, CBR3, CBX3, CBX7, CBY1, CC2D2A, CCDC106, CCDC126, CCDC157, CCDC183, CCDC191, CCDC3, CCDC30, CCDC57, CCDC7, CCDC78, CCDC85A, CCDC92, CCDC92B, CCL2, CCNB1IP1, CCNE1, CCNT2, CCS, CCSAP, CCSER2, CCT5, CD164, CD302, CD44, CD52, CD53, CD83, CD99L2, CDADC1, CDC27, CDC42EP5, CDC42SE2, CDHR1, CDHR2, CDK5, CDKL2, CDKL5, CDKN1A, CDRT4, CDS1, CEBPD, CELF3, CELF5, CELF6, CENATAC, CENPP, CEP15, CEP192, CEP57L1, CEP95, CERS6, CES2, CETN2, CETN3, CFAP119, CFAP298, CFAP410, CFAP46, CFAP68, CFAP70, CFAP90, CFAP91, CFB, CFL2, CFP, CHAC1, CHAMP1, CHCHD1, CHD5, CHGA, CHI3L1, CHI3L2, CHIC1, CHMP5, CHMP7, CHPF2, CHRDL1, CHRM3, CHST15, CHST8, CHTF18, CHURC1, CIART, CIB1, CIDEA, CIMAP1B, CITED1, CITED4, CKS2, CLASP1, CLCC1, CLCN4, CLEC3B, CLNS1A, CLPP, CLPTM1L, CLSTN2, CLTA, CLYBL, CMTM5, CNIH3, CNN1, CNST, CNTNAP5, COA6, COA7, COA8, COG5, COL5A2, COL9A3, COLQ, COMMD4, COMMD9, COPRS, COPS8, CORO2A, CORO6, COX11, COX14, COX18, COX4I2, COX5B, COX6B1, COX6C, COX7A2, CPAP, CPLX2, CPNE4, CPNE9, CPSF4, CRABP1, CRABP2, CREB3L4, CREG1, CRELD1, CRIP2, CRNKL1, CRTAC1, CSAD, CSF3, CSKMT, CSNK1G1, CSNK1G3, CSNK2B, CSRNP2, CSRNP3, CSTB, CSTF1, CSTPP1, CTBP1, CTC1, CTPS1, CTSB, CTSL, CTXN2, CUL1, CUTA, CX3CL1, CXCL1, CXCL12, CXCL14, CXCL2, CXXC5, CYB561D2, CYB5A, CYGB, CYP46A1, CYP4F11, CYP51A1, DCAF10, DCAF4, DCAKD, DCBLD2, DCK, DCP1B, DCP2, DCPH1, DCTN4, DCUN1D5, DDHD1, DDHD2, DDI2, DDIT3, DDN, DDT, DDX1, DDX3Y, DDX51, DEMA1, DENND6B, DEPP1, DGKA, DGKE, DGUOK, DHDDS, DHRS12, DHX35, DIP2C, DIPK1B, DISP2, DIXDC1, DLG3, DLGAP3, DLGAP4, DMAC2, DMAC2L, DMAP1, DNAAF10, DNAAF4, DNAJA1, DNAJB1, DNAJB11, DNAJB4, DNAJC11, DNAJC12, DNAJC25-GNG10, DNAJC27, DNALI1, DPCD, DPH1, DPM3, DPP8, DPY30, DPYSL2, DRC4, DRD1, DRD4, DTNB, DUS4L, DUSP14, DUSP15, DUSP28, DUSP3, DYNC1H1, DYNLL1, DYNLRB1, DYNLT2B, DZIP3, EBP, EBPL, ECM1, ECRG4, ECSCR, EDN1, EDRF1, EFEMP1, EFHD2, EFR3B, EIF1AD, EIF1AY, EIF1B, EIF2AK3, EIF2S3, EIF3F, EIF3I, EIF4E1B, EIF4E2, EIF5A2, ELL2, ELOVL4, ELOVL6, ELP2, ELP3, EME2, EML4, EMX1, ENKUR, ENO2, ENOSF1, ENTPD5, ENTREP1, ENTREP2, EP400, EPDR1, EPHA1, EPHA4, EPHB6, EPOP, ERAL1, ERAP1, ERAP2, ERBB2, ERCC4, ERICH3, ERRFI1, ESCO1, ESS2, ESYT1, ESYT3, ETFB, ETNPPL, EXD3, EXOC8, EXOG, EXOSC1, EXOSC4, EXTL2, EXTL3, F12, F3, F8A1, F8A2, F8A3, FABP3, FABP6, FADS6, FAM110A, FAM114A2, FAM117A, FAM117B, FAM131B, FAM156A, FAM156B, FAM169A, FAM174B, FAM185A, FAM20B, FAM20C, FAM217B, FAM220A, FAM50B, FAM76A, FAM78B, FAM86B2, FAM8A1, FANCF, FAR2, FARS2, FAS, FAT3, FAXC, FBLL1, FBLN5, FBXL12, FBXL14, FBXL15, FBXL16, FBXO10, FBXO15, FBXO25, FBXO41, FCER1G, FCGR1A, FCGR3A, FDX2, FEM1B, FERRY3, FGF9, FGFR1OP2, FHL1, FIBIN, FKBP11, FKBP1C, FKBP4, FKBP8, FKRP, FLRT1, FLRT3, FN3KRP, FOS, FOSL2, FOXG1, FRMPD4, FTCD, FTL, FUOM, FXYD3, FXYD7, FYRD1, GAA, GABARAPL1, GABRA5, GADD45B, GAL3ST3, GALNT13, GALNT16, GALNT9, GALT, GAPDH, GAPVD1, GBE1, GBP2, GCC2, GCFC2, GCSH, GDF1, GDPD5, GDPGP1, GEMIN2, GEMIN7, GEMIN8, GET1, GFM1, GFPT1, GIT2, GLA, GLB1L3, GLCCI1, GLCE, GLDC, GLRX, GLRX2, GMIP, GMPR2, GNA15, GNAL, GNB1, GNB2, GNG8, GNL2, GNLY, GNPDA1, GOLT1B, GOPC, GPATCH1, GPATCH11, GPD1, GPD2, GPHRA, GPI, GPLD1, GPN1, GPR143, GPR162, GPR176, GPR19, GPR27, GPR85, GPRASP1, GPRASP2, GPRASP3, GRAMD1B, GRB14, GRB2, GREB1, GRIA1, GRIA2, GRIP2, GRK3, GRM2, GRPEL2, GSK3B, GSR, GTF2A2, GTF2B, GTF2H3, GTF2H4, GTF2H5, GTPBP10, GUCY1A1, GUCY1A2, H1-2, H2AC18, H2AC19, H2AC25, H2AZ1, H3-3A, H4C3, HACD3, HADH, HAMP, HAPLN3, HAX1, HBA1, HBA2, HBB, HBQ1, HCCS, HCK, HCN3, HCST, HDAC11, HDAC3, HDDC3, HDGFL2, HEBP2, HECTD4, HECW2, HERC6, HEXIM2, HGFAC, HGSNAT, HIF1A, HLA-DRB1, HLA-DRB5, HLTF, HM13, HMCES, HMGA1, HMGB1, HMGB2, HMGXB3, HMOX1, HNRNPA1L2, HNRNPR, HPCAL1, HRCT1, HRH2, HSD17B12, HSD17B8, HSP90AA1, HSPA12A, HSPA13, HSPA1A, HSPA1B, HSPA5, HSPA6, HSPA8, HSPB1, HSPB8, HSPD1, HSPE1, HSPH1, HTR1E, HTR2A, HYAL3, HYDIN, HYLS1, ICA1L, ICAM1, ID2, IDI1, IER3, IER3IP1, IER5L, IFFO2, IFI30, IFI44L, IFI6, IFIT1, IFITM3, IFNAR2, IFT54, IFT81, IFTAP, IGFBP2, IGFBP3, IGFBP4, IGFBP6, IGFBP7, IGFL4, IGFLR1, IGSF21, IGSF9B, IL32, IL33, IL33R, IMMT, ING3, INO80B, INPP4A, INPP5J, INSIG2, INTS2, INTS6L, IPCEF1, IPO4, IQSEC2, IRAG2, ISCA2, ISG15, ISLR, ISOC2, ITGA2B, ITGB1BP1, ITGB3BP, ITIH4, ITPKA, ITPKC, JADE1, JAK3, JDP2, JKAMP, JMJD7-PLA2G4B, JPH3, JSRP1, JUN, JUNB, KAT7, KBTBD3, KCMF1, KCNA1, KCNA2, KCNAB3, KCNB1, KCNC3, KCNC4, KCND3, KCNJ12, KCNJ3, KCNK3, KCNK4, KCNQ2, KCNQ4, KCNS1, KCNT1, KCTD16, KDM5B, KDM5D, KGD4, KHDC1, KIAA0586, KIAA1143, KIAA1671, KIDINS220, KIF17, KIF3C, KIFC2, KIT, KLF9, KLHDC1, KLHDC3, KLHDC8A, KLHL18, KLHL29, KLHL7, KLK7, KMO, KNDC1, KNSTRN, KRABD3, KRABD4, KRT17, KXD1, KYAT3, L3HYPDH, LANCL1, LANCL2, LAPTM4B, LARS2, LDLR, LGALS1, LGALS3, LGALSL, LGI3, LGI4, LIAT1, LIG4, LILRB1, LIMD2, LIMK1, LKAAEAR1, LMLN, LMO4, LMOD1, LMTK3, LPAR2, LPCAT1, LPCAT4, LPGAT1, LRATD1, LRFN1, LRFN3, LRMDA, LRP11, LRRC2, LRRC27, LRRC34, LRRC3B, LRRC4, LRRC75A, LRRC8D, LRRK1, LRRTM1, LTBP4, LY6E, LY6H, LY96, LYNX1-SLURP2, LYPD5, LYRM1, LYSMD1, LYSMD2, LYSMD4, LZTFL1, LZTS1, LZTS3, M6PR, MADCAM1, MAFB, MAGIX, MAGOH, MAIP1, MALSU1, MAMLD1, MANF, MANSC1, MAOB, MAP1B, MAP1LC3B, MAP1S, MAP2, MAP2K4, MAP3K13, MAP3K14, MAP3K8, MAP3K9, MAP7D2, MAPK12, MAPK15, MAPK1IP1L, MAPK8, MAPK9, MAPRE2, MAPT, MARK1, MASP1, MAST1, MAT2B, MATCAP2, MAU2, MAZ, MBOAT7, MCU, MED23, MED24, MED27, MED29, MED31, MEGF6, MEGF8, MEPE, MESP1, METTL26, METTL6, MFSD8, MGAT3, MGMT, MGP, MGRN1, MGST3, MICAL1, MIDN, MIEN1, MIF, MIS18BP1, MISO1, MIX23, MKRN2, MLXIPL, MMD, MMP17, MMP24, MNAT1, MOK, MORF4L1, MORF4L2, MORN3, MORN5, MPI, MPP1, MPP3, MPV17L, MREG, MRFAP1L1, MRM1, MRM3, MRNIP, MROH7, MROH8, MRPL1, MRPL12, MRPL16, MRPL18, MRPL20, MRPL21, MRPL22, MRPL28, MRPL30, MRPL33, MRPL35, MRPL39, MRPL40, MRPL42, MRPL54, MRPL55, MRPS27, MRPS28, MRPS35, MSANTD3-TMEFF1, MSC, MSH5, MSMO1, MT1A, MTERF1, MTHFD2, MTHFR, MTHFSD, MTNAP1, MTO1, MTR, MTURN, MTUS2, MUC12, MUSTN1, MVD, MXD1, MXD3, MYADM, MYBPHL, MYCBP2, MYG1, MYL5, MYO15A, MYO5A, MYO9A, MYOM2, MYPOP, MZT2A, NAA40, NAA80, NAALAD2, NACA2, NAGPA, NAMPT, NAPA, NAPB, NAPG, NAPRT, NBAS, NBDY, NBL1, NBPF15, NBPF26, NCLN, NDFIP2, NDUFA1, NDUFA12, NDUFA13, NDUFA3, NDUFA8, NDUFAF3, NDUFAF4, NDUFAF7, NDUFB3, NDUFB4, NDUFB7, NDUFB8, NDUFC1, NDUFS4, NDUFS5, NDUFV2, NECAB1, NECAB2, NECAB3, NECAP1, NEDD4L, NEDD8, NEFM, NENF, NETO2, NEU3, NFE2L1, NFIL3, NFKBID, NFKBIE, NFU1, NFXL1, NGLY1, NGRN, NICN1, NIF3L1, NIT2, NKAIN1, NKRF, NLGN4X, NLRP2, NMB, NME1, NME1-NME2, NME5, NME9, NMNAT3, NMRAL1, NMRK1, NNT, NOCT, NOD1, NOMO2, NOP16, NPAS1, NPB, NPDC1, NPHP1, NPHP3, NPHP4, NPTX2, NPY, NQO1, NQO2, NR4A1, NR4A2, NRIP1, NRP1, NRSN2, NSA2, NSMCE3, NT5C3A, NT5E, NT5M, NTAQ1, NTHL1, NTMT1, NTN4, NTN5, NTPCR, NUDT4, NUDT7, NUDT9, NUP153, NUP42, NUP50, NUP58, OAZ1, OBI1, OCIAD2, OCRL, ODAD4, OGFOD2, OGFOD3, OLR1, OMG, OPA1, ORC4, OS9, OSGEP, OSGIN1, OSTF1, OTUB1, OXNAD1, OXTR, PABIR2, PAIP2, PAK5, PALB2, PALM2AKAP2, PAMR1, PANK3, PANX2, PAPLN, PAPOLG, PAPSS1, PAQR3, PARL, PATJ, PCBD1, PCDHB14, PCDHGA2, PCDHGA3, PCDHGA9, PCDHGB1, PCDHGB2, PCDHGB5, PCDHGB7, PCDHGC4, PCNX2, PCSK1N, PCYT2, PDE1B, PDE4A, PDE4D, PDIA2, PDIA6, PDK2, PDLIM1, PDP1, PDXP, PDZD4, PDZD7, PECR, PEF1, PEG10, PELI3, PEMT, PEX11B, PEX13, PEX39, PFDN1, PFDN6, PFN2, PGAM2, PGAM5, PGAP2, PGM2L1, PGS1, PHACTR1, PHKG2, PHLDA2, PHTF2, PI4K2A, PIANP, PIGH, PIGN, PIGU, PIGX, PIK3CB, PIK3IP1, PIK3R1, PIK3R2, PIK3R4, PILRA, PILRB, PIN4, PIP4K2C, PIP4P2, PIP5K1A, PIP5K1B, PIR, PKM, PKNOX2, PLA1A, PLA2G2C, PLAAT1, PLAAT4, PLAUR, PLBD2, PLCB1, PLCH2, PLEKHA1, PLEKHA5, PLEKHM3, PLGRKT, PLIN1, PLK3, PLPBP, PLRG1, PLS3, PMF1-BGLAP, PNPO, POC5, POLA2, POLD3, POLG2, POLK, POLR1G, POLR2B, POLR2E, POLR2I, POLR2J3, POLR3G, POM121, POMGNT2, POMP, POPDC3, PPAN, PPARGC1A, PPCS, PPFIA4, PPIAL4C, PPIB, PPIF, PPIL6, PPM1G, PPM1L, PPP1R12A, PPP1R37, PPP1R3F, PPP2R2D, PPT1, PRB2, PRCD, PRDM8, PREPL, PRKAA2, PRKCB, PRKCZ, PRKDC, PRMT5, PRMT6, PRMT7, PRMT9, PRNP, PROSER1, PROSER3, PRR22, PRR36, PRRT3, PRRX1, PRSS3, PRXL2B, PSMA6, PSMB1, PSMC1, PSMC3, PSMC5, PSMD12, PSMG3, PTBP2, PTBP3, PTER, PTGES2, PTGES3, PTGES3L, PTGR1, PTGR3, PTK7, PTPMT1, PTPN2, PTPN4, PTPN6, PTPRT, PTPRU, PTTG1, PVALB, PYCR1, PYDC1, PYROXD1, QPCT, RAB11A, RAB12, RAB15, RAB18, RAB26, RAB33A, RAB40C, RABL2A, RAC2, RAC3, RAD23A, RAD23B, RALGAPA1, RAN, RANBP10, RAP1GAP2, RAPGEF2, RARA, RARS2, RASA1, RASA2, RASD1, RASD2, RASGEF1A, RASGEF1C, RASL10A, RASSF7, RBM14-RBM4, RBM45, RBPMS, RCCD1, RCN1, RCOR2, RCOR3, REEP6, RELB, RELL2, RELT, RETREG1, RFPL2, RFWD3, RGL1, RGMB, RGR, RGS1, RGS12, RGS14, RHBDD2, RHOF, RHOXF1, RIC1, RIC8A, RIMKLA, RIN1, RIPK2, RIPOR2, RITA1, RLIG1, RNASE2, RNASEH2A, RNASEH2B, RND1, RND3, RNF111, RNF113A, RNF170, RNF2, RNF207, RNF215, RNF25, RNF38, RNF44, RNF6, RNF8, RNFT1, RNGTT, ROBO3, RPAP3, RPE, RPF2, RPH3AL, RPL13A, RPL15, RPL17-C18orf32, RPL28, RPL29, RPL39, RPL4, RPL41, RPL7A, RPL7L1, RPLP0, RPP14, RPP21, RPP30, RPP40, RPS10-NUDT3, RPS4Y1, RPS7, RPSA, RPUSD3, RPUSD4, RRAGA, RRM2B, RSKR, RSPH3, RTBDN, RTEL1, RTL8C, RTN4R, RTN4RL1, RTN4RL2, RTP5, RUNDC3A, RUNDC3B, RUSC1, RUVBL1, S100A8, S100A9, SAAL1, SACK1H, SAMD10, SAMD14, SANBR, SATB2, SAV1, SCAF1, SCAMP1, SCAND1, SCML1, SCN1A, SCN3A, SCN4B, SCRG1, SCYL2, SDAD1, SDF2L1, SDHAF3, SDS, SEC24D, SEC61B, SEC61G, SEH1L, SEM1, SENP5, SENP7, SERF1A, SERPINA1, SERPING1, SERPINH1, SESN2, SETD4, SETD6, SETMAR, SEZ6L, SEZ6L2, SFN, SGSM1, SH3D19, SH3GLB2, SH3KBP1, SHANK1, SHC1, SHD, SHISA7, SHISA8, SHOC2, SHPRH, SHROOM2, SIAE, SIAH2, SIKE1, SIRPB1, SIRT5, SLC11A1, SLC13A3, SLC14A1, SLC16A11, SLC16A3, SLC19A2, SLC1A6, SLC1A7, SLC24A4, SLC25A10, SLC25A12, SLC25A19, SLC25A32, SLC25A36, SLC25A37, SLC25A40, SLC25A5, SLC26A11, SLC29A1, SLC2A11, SLC2A4RG, SLC2A6, SLC33A2, SLC35A1, SLC35A2, SLC35F6, SLC35G2, SLC38A9, SLC39A14, SLC39A8, SLC39A9, SLC44A3, SLC45A4, SLC46A1, SLC49A3, SLC49A4, SLC4A3, SLC67A1, SLC6A15, SLC6A6, SLC6A7, SLC7A6, SLC7A8, SLC9A5, SLX9, SMARCA4, SMCO4, SMG8, SMIM12, SMIM24, SMIM32, SMN2, SMURF1, SMYD2, SNAI3, SNAP47, SNAP91, SNCB, SNCG, SNED1, SNRPD2, SNX4, SOCS3, SOCS7, SOD2, SOD3, SOHLH1, SPACA9, SPAG4, SPAG7, SPAG8, SPARCL1, SPATA20, SPATA2L, SPATA33, SPATC1L, SPDL1, SPEG, SPIDR, SPIN1, SPIN3, SPIRE2, SPMIP1, SPOCK2, SPRY2, SQSTM1, SRA1, SRM, SRP14, SRPK1, SRXN1, SS18L1, SSBP3, SSTR3, ST3GAL1, ST6GALNAC6, ST8SIA5, STAC3, STAG3, STAP2, STARD4, STAT1, STEAP2, STIM1, STIMATE, STK32C, STK36, STMN1, STMN2, STRADA, STRBP, STRC, STT3A, STX1A, SUCLA2, SUGP2, SULT1A1, SULT1A2, SULT1A4, SUPT16H, SUPT4H1, SUPT7L, SVBP, SYCE1L, SYCP2, SYNDIG1, SYNGAP1, SYNJ1, SYNPO, SYNPR, SYT3, SYTL2, TAB3, TACC2, TAF1B, TAF1D, TAF7, TAF9, TAGLN, TAMALIN, TAP2, TARS2, TBC1D25, TBC1D30, TBC1D32, TBC1D3D, TBC1D3K, TBCB, TBCC, TBCE, TBL1XR1, TBPL1, TCAF1, TCEA2, TCEAL1, TCEAL2, TCF7L2, TCP11L1, TCTN1, TEDC1, TEDC2, TENM4, TENT4B, TERF1, TESPA1, TEX29, TFPT, TFR2, TGFBI, THAP10, THBS3, THEM6, THNSL2, THRB, TIGAR, TIGD1, TIMM10, TIMM17B, TIMM50, TIMP1, TIPE3, TKT, TLK1, TM2D3, TMA7, TMBIM1, TMCO1, TMEFF2, TMEM120B, TMEM126B, TMEM151B, TMEM158, TMEM160, TMEM163, TMEM179, TMEM183A, TMEM184C, TMEM223, TMEM237, TMEM240, TMEM25, TMEM250, TMEM254, TMEM256, TMEM263, TMEM266, TMEM268, TMEM271, TMEM33, TMEM35A, TMEM38A, TMEM53, TMEM60, TMEM62, TMEM63B, TMEM63C, TMEM65, TMEM70, TMEM74B, TMEM86B, TMEM87B, TMEM88, TMF1, TMIE, TMLHE, TMSB10, TMX4, TNFRSF12A, TNFRSF6B, TNKS, TNNI3K, TOGARAM2, TOLLIP, TOM1L1, TOMM22, TOMM40, TOMM40L, TOMM5, TOPBP1, TPD52, TPGS2, TPI1, TPPP, TPST1, TRABD2A, TRAPPC1, TRAPPC2L, TRAPPC5, TRAPPC6A, TRIB1, TRIM2, TRIM24, TRIM37, TRIM66, TRIM73, TRIQK, TRIT1, TRMT10C, TRMT112, TRMT6, TRMT61B, TRMT9B, TRPM7, TRPV6, TSC1, TSC22D2, TSEN15, TSEN2, TSFM, TSN, TSPAN5, TTC12, TTC14, TTC21A, TTC32, TTC39A, TTC39B, TTC4, TTC7B, TTC9, TTPAL, TUB, TUBA1A, TUBGCP4, TUNAR, TUT1, TVP23C-CDRT4, TXNL4B, TXNRD1, TYMP, TYW5, UBA1, UBA6, UBC, UBE2W, UBE3C, UBE3D, UBFD1, UBR7, UBXN11, UCK2, UCP2, UHRF2, UNC13D, UNC5A, UQCC6, UQCRH, UQCRHL, UROS, USH1C, USO1, USP14, USP2, USP27X, USP33, USP35, USP45, USP9Y, USPL1, VASN, VBP1, VDAC1, VILL, VIPR2, VLDLR, VOPP1, VPS13D, VPS26B, VPS35, VPS36, VSTM2B, VWA5B2, VWA8, VXN, WASHC3, WBP2, WBP2NL, WDR18, WDR4, WDR73, WDR74, WDR91, WIPF2, WIPF3, WNT3, WTAP, XBP1, XRCC1, XRN1, YBX3, YIPF1, YJEFN3, YPEL1, YPEL3, YPEL5, YTHDF1, ZBTB11, ZC3HC1, ZC4H2, ZCCHC10, ZCCHC18, ZDHHC13, ZDHHC22, ZDHHC23, ZFAND5, ZFP1, ZFP28, ZFP36, ZFYVE9, ZNF132, ZNF133, ZNF138, ZNF17, ZNF18, ZNF226, ZNF23, ZNF250, ZNF251, ZNF273, ZNF280B, ZNF280D, ZNF324B, ZNF329, ZNF331, ZNF347, ZNF385D, ZNF391, ZNF419, ZNF436, ZNF44, ZNF468, ZNF473, ZNF48, ZNF512, ZNF512B, ZNF517, ZNF529, ZNF548, ZNF554, ZNF574, ZNF584, ZNF585A, ZNF585B, ZNF627, ZNF667, ZNF675, ZNF696, ZNF711, ZNF721, ZNF736, ZNF746, ZNF773, ZNF780B, ZNF783, ZNF789, ZNF841, ZNF862, ZNF875, ZNG1A, ZNHIT2, ZNHIT3, ZNRF1, ZSCAN31, ZYX

Column: EMBR-22-e52255-s012.xlsx-Dataset_EV6-Pearson_correlation_co-efficient_between_AluRNA_processing_and_gene_expression_levels_in_MAP_patients_for_AD_up-regulated_genes_Dataset_EV3
Caption: genes. The exact r and P values of each gene are listed in Dataset **EV6**  Dataset EV6  Click here for additional data file
Genes (1775): A2ML1, AATF, ABCA6, ABCA8, ABCC2, ABCC6, ABCD1, ABHD15, ABHD17B, ABL1, ABO, ABTB2, ACAN, ACBD5, ACP5, ACSM1, ACSS1, ACTL6A, ACTMAP, ADA, ADAM10, ADAM33, ADAMTS7, ADAMTSL3, ADAMTSL5, ADCYAP1R1, ADGRA3, ADGRG1, ADIPOR2, ADORA3, ADRA2B, ADRA2C, AEN, AFF1, AFG2A, AGFG2, AHNAK, AIF1L, AIFM3, AJUBA, AK4, AKAP3, AKNAD1, AKT1, ALAD, ALDH4A1, ALOX12, ALOX15B, AMER2, ANAPC16, ANGPT1, ANGPT2, ANKRD13D, ANKRD36B, ANKRD40, ANKRD9, ANLN, ANO6, ANP32B, ANPEP, ANXA2R, ANXA3, ANXA5, ANXA9, APBB2, APLN, APOBEC3C, APOBR, APOD, APPL2, AQP5, AQP6, AR, ARAP1, ARAP2, ARHGAP10, ARHGAP11A, ARHGAP17, ARHGAP21, ARHGAP22, ARHGAP29, ARHGAP31, ARHGEF10, ARHGEF10L, ARHGEF19, ARHGEF26, ARHGEF35, ARHGEF37, ARHGEF40, ARHGEF5, ARHGEF6, ARID3A, ARID3B, ARL17A, ARL17B, ARL5A, ARL6IP6, ARRDC2, ARSL, ASCC1, ASCL1, ASXL2, ATF1, ATG4C, ATOH8, ATP10D, ATP11C, ATP2A3, ATXN1L, AUP1, AVEN, AZGP1, B4GALNT4, B4GALT2, BACH1, BAZ1A, BAZ1B, BBX, BCAM, BCAN, BCAT2, BCL2, BCL2L11, BCL7C, BCL9L, BDH2, BEST2, BGN, BIK, BIRC5, BLID, BLM, BMP1, BMP7, BMPR1A, BNC2, BNIP2, BNIPL, BOK, BPTF, BRD3, BRD7, BRI3, BTBD7, BTN3A2, BTNL8, C10orf90, C14orf93, C15orf62, C17orf67, C1QL2, C1QTNF3, C1QTNF5, C20orf96, C2orf68, C3orf62, C6orf163, C8orf58, CA2, CAB39L, CABP4, CALCOCO2, CALD1, CALHM6, CAPN13, CAPN15, CAPN2, CAPS, CARD10, CARD14, CARD6, CARD8, CARD9, CARHSP1, CASC3, CASKIN2, CATIP, CATSPERG, CAVIN1, CAVIN4, CBFB, CBS, CBX2, CBX5, CC2D1B, CCDC102A, CCDC159, CCDC160, CCDC17, CCDC69, CCDC85C, CCDC88B, CCDC97, CCN4, CCNI2, CCNP, CCP110, CD151, CD180, CD22, CD34, CD37, CD84, CDA, CDC42BPG, CDC42EP4, CDH19, CDH26, CDK11A, CDK11B, CDK18, CDK19, CDK2AP1, CDK6, CDKN1C, CDKN2C, CDR2L, CEL, CEMIP2, CENPB, CENPM, CENPO, CEP104, CEP112, CEP350, CEP89, CERS1, CERS2, CERS4, CFD, CFHR1, CGNL1, CHD1, CHD4, CHD7, CHD9, CHDH, CHMP4A, CHPT1, CHRAC1, CHRNB1, CHRNG, CHST14, CHST3, CHST6, CHST9, CIZ1, CLASRP, CLCA4, CLDN15, CLDN3, CLDN7, CLDND1, CLEC18A, CLIP1, CLIP2, CLK1, CLK3, CLMN, CLN3, CMC4, CMTM3, CMTM6, CNKSR3, CNNM3, CNOT6, CNTF, COBL, COG8, COL11A1, COL1A2, COL21A1, COL27A1, COL5A3, COL6A2, COL8A2, COL9A2, COLGALT1, COPZ2, CPAMD8, CPM, CPNE2, CPQ, CPSF2, CPT1B, CRB2, CREBBP, CREBL2, CREBRF, CRK, CRTAP, CRYBG3, CSAG1, CSF1, CSK, CSNK1G2, CSPG4, CSPP1, CSRP1, CTAGE4, CTBP2, CTCF, CTDNEP1, CTDSP1, CTDSP2, CTF1, CTNNA3, CTNS, CTRB1, CTXND1, CUEDC1, CXCR1, CXCR2, CXCR4, CXXC1, CYB561A3, CYP1A1, CYP2J2, CYSTM1, CYTH1, CYTL1, DAAM2, DAP, DAXX, DBI, DCAF7, DCXR, DDAH2, DDB2, DDIT4, DDIT4L, DDR1, DDX23, DDX39A, DEK, DENND11, DENND2A, DENND2B, DENND5A, DFFA, DHCR7, DHFR, DIAPH3, DIO1, DIO2, DIO3, DIP2B, DIPK2B, DISC1, DLC1, DLG1, DLG5, DLL1, DLL4, DMPK, DNAAF3, DNAH11, DNAH17, DNAJC1, DNAJC21, DNAJC28, DNHD1, DNM2, DNMT1, DOCK1, DOCK5, DOCK6, DOK1, DOK3, DPF2, DPF3, DPP9, DPYD, DRC8, DSE, DST, DTX1, DTYMK, DUSP16, DVL1, DYNC1LI2, DYNC2I2, EBF1, EBF4, EBLN2, ECE1, ECI1, EDA, EDA2R, EDC3, EEF1D, EEF2K, EFCAB14, EFEMP2, EFHD1, EFNA4, EFNB1, EGFL8, EGLN1, EHD2, EHMT1, ELF1, ELK3, ELN, ELOVL1, EMP2, EMP3, EMX2, ENO3, ENOX2, ENTR1, EPB41L2, EPCIP, EPHB4, ERBB3, ERBIN, ERCC8, ERGIC1, ERMAP, ERMN, ERVFRD-1, ESAM, ESPNL, ETV4, EVA1B, EVC2, EVI2B, EYA2, EZHIP, EZR, F10, F2RL3, FA2H, FAABTP, FAAP20, FABP7, FAM107A, FAM107B, FAM111A, FAM124A, FAM131C, FAM151A, FAM167B, FAM171A1, FAM181B, FAM222A, FAM43B, FAM53A, FAM53B, FAM89A, FANCC, FANCE, FBL, FBLN1, FBRSL1, FBXL18, FBXL4, FBXL7, FBXO17, FBXO2, FBXW4, FCGRT, FCHSD2, FEM1A, FES, FGD5, FGD6, FGF1, FGF18, FGFBP3, FGFR1, FGFR4, FGFRL1, FGR, FHL5, FITM1, FIZ1, FKBP10, FKBP5, FLCN, FLT1, FLT3LG, FLT4, FMNL2, FMO5, FNBP1, FNDC11, FNDC3B, FOXC2, FOXD1, FOXD2, FOXD4L1, FOXF1, FOXF2, FOXJ1, FOXM1, FOXN2, FOXO4, FOXO6, FRAT2, FREY1, FRMD4B, FRYL, FSTL3, FTSJ3, FURIN, FXYD5, FYCO1, FYN, FZD2, FZD7, FZD8, FZD9, G0S2, G3BP1, GAB1, GAB2, GABRR2, GALM, GALNT6, GAPT, GAREM2, GAS1, GAS2L1, GAS2L3, GATA2, GBP3, GBP4, GCK, GCNT2, GDF11, GEM, GGT1, GHRHR, GIGYF2, GIMAP2, GIMAP4, GIMAP5, GIMAP6, GIMAP8, GIPC3, GIPR, GIT1, GJA1, GJA4, GJA9, GJC1, GJC2, GKAP1, GLI1, GLI3, GLI4, GLRA1, GLTP, GLUL, GNA11, GNA12, GNA13, GNG12, GNG7, GNRH1, GOLGA4, GOLPH3, GPAM, GPC4, GPER1, GPIHBP1, GPM6B, GPR108, GPR82, GPRC5B, GPS2, GPSM2, GPSM3, GPT, GRAMD1C, GRAP, GRM6, GRTP1, GSDMD, GSN, GSPT1, GTF2H2, GTF2H2C, GTF2IRD2, GTF2IRD2B, GUCD1, GYPC, GZMM, H2AB3, H2AC6, H2AC7, H2AZ2, H2BC11, H2BC5, H3C6, HAGHL, HARBI1, HBP1, HCAR1, HDAC1, HDAC10, HDGF, HEATR4, HEATR5A, HELZ2, HEPH, HES6, HEXD, HEXIM1, HEY2, HHIPL1, HIBCH, HIC1, HIF3A, HIGD1B, HIP1, HIP1R, HIPK1, HIPK2, HLA-DPB1, HMBOX1, HMG20B, HMGN5, HMGXB4, HNRNPF, HNRNPH3, HNRNPM, HOMER3, HOOK2, HP, HP1BP3, HPN, HPR, HPSE2, HS1BP3, HSBP1L1, HSD11B2, HSD17B1, HSD17B7, HSPA12B, HSPA2, HSPB2, HSPB9, HYAL1, HYI, IBA57, ICAM3, ID3, ID4, IFIH1, IFIT2, IFNA13, IFT140, IFT56, IGDCC3, IGF1R, IGF2, IHO1, IKBIP, IKBKB, IKZF2, IL15, IL15RA, IL17RB, IL17RC, IL27RA, ILK, INPP5D, INPPL1, INSR, INTS12, INTS13, IP6K3, IPO8, IQGAP1, IRAK1, IRAK2, IRAK3, IRF2, IRF2BP2, IRX3, ISG20, ISYNA1, ITGA10, ITGA11, ITGA5, ITGA8, ITGB1, ITGB5, ITIH5, ITPKB, ITPRID2, ITPRIP, ITPRIPL2, IVNS1ABP, JADE3, JPH2, JUND, JUP, KANK1, KANK2, KAT2B, KAT6A, KAT6B, KCNJ10, KCNJ16, KCNJ2, KCNK6, KCNMB3, KCNN3, KCNQ1, KCTD11, KCTD14, KCTD18, KDSR, KEAP1, KHNYN, KIAA0930, KIAA1755, KIAA1958, KIF13A, KIF13B, KIF19, KIF1C, KIF26A, KIF5A, KIF5B, KIF5C, KLF15, KLF2, KLF3, KLHL17, KLHL5, KLKB1, KMT5A, KNOP1, KPTN, KRCC1, KRI1, KRT19, KTN1, L1TD1, LAMB2, LAMP2, LARP7, LATS2, LBX2, LCAT, LCN10, LCN6, LCOR, LDHAL6A, LDLRAD3, LEAP2, LEF1, LENEP, LGALS9, LHFPL2, LHPP, LHX2, LILRA2, LIME1, LIPE, LIPH, LIX1L, LLGL1, LLGL2, LMTK1, LOC102724652, LOXL1, LOXL3, LPAR1, LPIN3, LRATD2, LRCH4, LRP2, LRP4, LRP5, LRR1, LRRC1, LRRC3, LRRC32, LRRC58, LRRC63, LRRC8A, LSMEM1, LSS, LTBP3, LTBR, LY6G5C, LYAR, LYG1, LYPD1, LZIC, LZTS2, MACF1, MAFF, MAFK, MAK, MAML1, MAML2, MAN2B1, MAP3K1, MAP3K11, MAP3K20, MAP4K1, MAP4K4, MAP4K5, MAP7, MAP7D3, MAPK7, MAPKAP1, MAPKAPK2, MAPKAPK3, MAPRE1, MAVS, MAX, MBD3, MCF2L2, MCM7, MCRIP2, MDGA1, MDM2, MECOM, MED11, MED12, MED13, MED13L, MEMO1, METAP2, METTL25, METTL25B, METTL4, MEX3C, MEX3D, MFAP4, MFGE8, MFNG, MGA, MGARP, MGAT1, MGLL, MICALL1, MID1IP1, MIF4GD, MINDY1, MITD1, MITF, MLANA, MLLT6, MMP14, MMP19, MMP2, MMS22L, MOB1A, MOB3A, MOB3B, MOB3C, MORC4, MPST, MRGPRF, MRPS5, MRPS6, MS4A14, MSI1, MSL2, MSRB3, MSX1, MT-ATP6, MT-ATP8, MT-CO1, MT-CO2, MT-CO3, MT-CYB, MT-ND1, MT-ND2, MT-ND3, MT-ND4, MT-ND4L, MT-ND5, MT-ND6, MT1E, MT1F, MT1G, MT1H, MT1M, MT2A, MTA1, MTCL2, MTF1, MTFP1, MTG1, MTHFD2L, MTMR10, MTRFR, MTSS2, MTUS1, MUC1, MUTYH, MVB12A, MVB12B, MXD4, MXI1, MYBL1, MYBPC1, MYD88, MYH3, MYO10, MYO1C, MYO1D, MYO1E, MYO1F, MYO9B, MYORG, MYOT, N4BP1, N4BP2, NACC2, NADK, NADSYN1, NAGLU, NAGS, NANOS1, NANOS2, NAPSA, NBEAL2, NBPF1, NBPF10, NBPF14, NBPF19, NCAPD2, NCF1, NCKAP5, NCKAP5L, NCMAP, NCOA5, NDRG1, NDUFAF8, NEBL, NEDD4, NEK7, NES, NEXN, NFAM1, NFATC1, NFATC2, NFATC3, NFATC4, NFE2, NFIA, NFIB, NFIC, NFKB1, NFKBIA, NFKBIB, NFYA, NHERF2, NHSL1, NIBAN2, NIBAN3, NINJ1, NINL, NIPBL, NKD1, NKX2-2, NKX6-1, NKX6-2, NME4, NME6, NME8, NMUR2, NOTCH1, NOTCH3, NOTCH4, NPC1, NPIPA7, NPIPB11, NPIPB12, NPIPB3, NPIPB4, NPIPB6, NPIPB8, NPIPB9, NPRL3, NR0B1, NR1H3, NR2E1, NR2F1, NR2F2, NRG2, NRIP2, NRN1L, NSL1, NSMF, NT5DC2, NTAN1, NTN1, NUP188, NUP210L, NUTM2F, NUTM2G, NWD1, NXN, NYNRIN, OAS1, ODAD3, OLAH, OLFM2, OLFML1, OLIG1, OLIG2, OR2A4, OR2B11, OR7A5, OR7C1, ORAI1, OTOS, OTUD7B, OTULIN, OXSR1, P2RY13, P2RY14, P2RY2, P2RY8, P3H2, PABPC1L, PACS2, PACSIN3, PADI2, PAIP2B, PAK2, PAK4, PALD1, PALM3, PAN2, PARD3, PARD3B, PARP1, PARP10, PARP4, PARVA, PARVG, PATL1, PAWR, PAXIP1, PAXX, PBOV1, PBXIP1, PCDHB9, PCED1A, PCGF2, PCOLCE, PCSK6, PDE11A, PDE1C, PDE4DIP, PDE9A, PDGFRB, PDLIM4, PDPN, PDZD2, PECAM1, PEDS1, PELI2, PERM1, PERP, PEX2, PGCKA1, PGF, PGPEP1, PHETA1, PHETA2, PHF10, PHF19, PHF2, PHF21A, PHF8, PHGDH, PHLPP1, PHYHD1, PIAS4, PIDD1, PIEZO1, PIEZO2, PIGM, PIGP, PIGV, PIK3R5, PIK3R6, PINLYP, PIP4K2A, PIRT, PKN1, PKN3, PKP4, PLCB3, PLCD3, PLCE1, PLCG1, PLCXD1, PLD1, PLD5, PLEC, PLEKHA4, PLEKHA7, PLEKHB1, PLEKHF1, PLEKHM2, PLEKHO2, PLIN3, PLIN4, PLIN5, PLOD2, PLOD3, PLP1, PLPP1, PLPP2, PLTP, PLXDC2, PLXNB1, PLXND1, PNISR, PNPLA6, PNPT1, PNRC1, POFUT4, POGK, POLA1, POLD1, POLDIP3, POLR2H, POLR3H, POMT2, POPDC1, POU3F2, POU3F3, PPFIA1, PPFIBP2, PPIC, PPM1B, PPM1D, PPM1N, PPP1CC, PPP1R13L, PPP1R14B, PPP1R16A, PPP1R18, PPP1R1A, PPP1R3C, PPP1R3G, PPP2R3B, PPP4R2, PPP4R3A, PRDM16, PRELP, PREX1, PRG4, PRICKLE3, PRKCH, PRKD1, PRKD2, PRKD3, PRKG1, PRKX, PRMT2IP, PROB1, PROX1, PRPF38B, PRRG2, PRRG4, PRX, PSAT1, PSD2, PSD4, PSKH1, PSPH, PSPN, PSTPIP1, PTAFR, PTCH1, PTGDR2, PTH1R, PTP4A2, PTPN11, PTPN21, PURA, PURG, PXDC1, PXN, PYGM, PYROXD2, QDPR, QKI, RAB29, RAB3IL1, RAB3IP, RAB41, RAB9A, RABEP2, RADIL, RAF1, RAI14, RALBP1, RAMP1, RANBP3L, RAP1A, RAPGEF3, RARG, RARRES2, RASA4, RASAL3, RASEF, RASGRP3, RASL10B, RASL12, RASSF1, RASSF2, RASSF8, RAX2, RBL1, RBM17, RBM38, RBM4, RBM4B, RBM6, RBPMS2, RDX, RELA, RENBP, REP15, REST, RFC1, RFNG, RFTN2, RFX1, RFX2, RGCC, RGL2, RGMA, RGS19, RGS5, RGS9BP, RHBDF1, RHBDL2, RHOG, RHOJ, RHOXF2, RILP, RILPL2, RIMKLB, RIN2, RIN3, RINL, RIPOR3, RNASE6, RND2, RNF135, RNF216, RNF220, RNF24, RNPEPL1, ROCK1, ROM1, RORA, RP9, RPA4, RPL14, RPS6KA1, RRAS, RRP8, RSBN1, RTKN, RUFY1, RUNX3, RXRA, RXRG, S100A4, S100A6, S1PR1, S1PR5, SAFB2, SALL1, SALL2, SALL3, SAMD1, SAMD4A, SAMD9, SAP25, SASH1, SASH3, SCAMP2, SCAMP4, SCD, SCRIB, SCUBE3, SCX, SEC22C, SELENON, SELENOP, SELPLG, SEMA3F, SEPHS1, SERHL2, SERPINA5, SERPINB6, SERPINF2, SERTAD3, SESN3, SETD1A, SETD2, SFT2D2, SFTPC, SFXN5, SGCB, SGCZ, SGF29, SGK1, SGMS1, SGO1, SGPL1, SH2B2, SH2D3A, SH2D6, SH2D7, SH3BP4, SHC4, SHKBP1, SHROOM1, SHROOM4, SHTN1, SIGIRR, SIGLEC1, SIGLEC8, SIM2, SIPA1, SIRAL1, SIRT1, SIRT2, SIRT7, SIX1, SIX2, SIX5, SKA2, SLC12A3, SLC12A4, SLC12A7, SLC15A3, SLC16A4, SLC18B1, SLC19A1, SLC19A3, SLC22A13, SLC22A14, SLC25A18, SLC25A20, SLC25A30, SLC25A39, SLC25A48, SLC25A53, SLC26A6, SLC35E1, SLC35E3, SLC35G5, SLC35G6, SLC38A11, SLC38A12, SLC38A2, SLC39A1, SLC39A11, SLC39A12, SLC41A1, SLC43A1, SLC43A3, SLC44A1, SLC45A3, SLC4A11, SLC4A2, SLC4A7, SLC51B, SLC52A3, SLC5A11, SLC5A3, SLC6A12, SLC6A16, SLC6A4, SLC6A8, SLC6A9, SLC7A2, SLC7A7, SLC9D1, SLCO1A2, SLCO3A1, SLCO4A1, SLFN11, SLTM, SMAD2, SMARCC1, SMARCD2, SMC1A, SMG5, SMG9, SMIM3, SMO, SMOC1, SMOX, SMTN, SNAP23, SNPH, SNRNP35, SNRNP48, SNTA1, SNX27, SNX33, SNX6, SOCS4, SORBS3, SOWAHD, SOX10, SOX12, SOX13, SOX2, SOX21, SOX6, SOX8, SP1, SP100, SPACA6, SPACDR, SPAG9, SPATA13, SPEN, SPG21, SPN, SPOPL, SPOUT1, SPR, SPTBN5, SPTLC2, SPTSSA, SRARP, SREK1, SRRT, SS18, SSC5D, ST18, ST3GAL2, ST6GALNAC3, STAG1, STAG2, STARD10, STARD7, STK38, STK4, STON1, STOX1, STX10, STX2, STXBP4, SUFU, SWAP70, SWSAP1, SYDE1, SYK, SYNC, SYNCRIP, SYNE2, SYNGR2, SYNJ2, SYNM, SYS1, SYTL1, SYTL4, TACC3, TADA3, TAF3, TAF4, TAF6L, TAFA5, TAL1, TANC1, TAP1, TAPT1, TARDBP, TAX1BP3, TBC1D12, TBC1D14, TBC1D2B, TBC1D8B, TBL1X, TBX15, TBX18, TBX3, TBX6, TBXA2R, TCAP, TCEA3, TCEANC, TCF15, TCF3, TCF4, TCF7L1, TCIRG1, TCP11L2, TDRD12, TEAD2, TEKT2, TES, TEX261, TEX48, TF, TFAP2A, TFAP2C, TFEB, TGFB1, TGFB1I1, TGFB3, TGIF1, TGIF2, THADA, THAP8, THOC2, THOC6, THSD1, TIE1, TIGD5, TIMELESS, TIMMDC1, TINAGL1, TJAP1, TJP1, TJP2, TJP3, TK2, TLCD2, TLCD5, TLE1, TLE4, TLN1, TLR7, TMC6, TMC8, TMCC2, TMCC3, TMEM100, TMEM119, TMEM120A, TMEM129, TMEM132A, TMEM139, TMEM140, TMEM150A, TMEM150B, TMEM156, TMEM170A, TMEM204, TMEM216, TMEM219, TMEM255B, TMEM273, TMEM45B, TMEM63A, TMEM80, TMEM9B, TMPRSS5, TMUB1, TMX1, TNFAIP8, TNFRSF10B, TNFRSF10C, TNFRSF10D, TNIP1, TNIP2, TNRC6B, TNS1, TNS2, TNS3, TOB2, TOP1MT, TOR4A, TP53I3, TP53INP1, TPD52L1, TPM2, TPRA1, TRAF7, TRAK2, TRARG1, TRDN, TREX1, TRIM21, TRIM22, TRIM41, TRIM5, TRIM56, TRIM62, TRIM8, TRIOBP, TRIP10, TRIP11, TRIP4, TSEN54, TSHR, TSLP, TSPAN11, TSPAN12, TSPO, TSSK4, TTC23, TTLL11, TTLL9, TTYH2, TUBB1, TXLNA, UBAC1, UBALD2, UBE2J2, UBTD1, UBTD2, UBXN7, UCK1, UCKL1, UFD1, UGT8, UHRF1, UIMC1, UNC119B, UNC5B, UNC93B1, UNG, UPB1, UPF2, UPF3A, URI1, USE1, USF2, USP21, USP24, USP40, USP47, USP54, VAMP3, VANGL2, VASH1, VASP, VAT1, VAV3, VCAN, VEGFB, VENTX, VEZF1, VGLL3, VHLL, VPS54, VSTM4, WAPL, WDFY2, WDR20, WDR59, WDR5B, WDR64, WDR76, WDR81, WEE1, WFDC1, WFS1, WHRN, WIZ, WNK1, WNK4, WNT6, WSCD1, WTIP, WWC1, WWC2, WWC3, WWOX, WWTR1, XKR8, YBX1, YES1, YIPF4, ZAP70, ZBED3, ZBTB1, ZBTB12, ZBTB14, ZBTB16, ZBTB20, ZBTB34, ZBTB38, ZBTB40, ZBTB42, ZBTB47, ZBTB5, ZBTB7A, ZBTB7B, ZC3H12C, ZCCHC24, ZCCHC8, ZDHHC24, ZEB2, ZFAND4, ZFHX3, ZFP36L1, ZFP41, ZFP82, ZFP91, ZGLP1, ZHX1, ZHX2, ZHX3, ZIC2, ZIC3, ZIC5, ZMYND10, ZMYND8, ZNF143, ZNF219, ZNF225, ZNF234, ZNF24, ZNF300, ZNF32, ZNF322, ZNF358, ZNF37A, ZNF385A, ZNF394, ZNF395, ZNF423, ZNF430, ZNF438, ZNF439, ZNF444, ZNF467, ZNF488, ZNF493, ZNF500, ZNF506, ZNF511, ZNF513, ZNF532, ZNF552, ZNF565, ZNF571, ZNF577, ZNF579, ZNF580, ZNF582, ZNF592, ZNF605, ZNF609, ZNF611, ZNF618, ZNF621, ZNF652, ZNF664, ZNF69, ZNF704, ZNF740, ZNF765, ZNF768, ZNF787, ZNF814, ZNF845, ZNF850, ZNF853, ZNF891, ZNHIT6, ZSCAN29, ZSCAN32, ZSWIM1, ZSWIM7, ZSWIM9
